Source: Rummagene, which extracts columns of genes from supplementary tables. Genes are given as human symbols even where the study used another organism, and not in the table's order.

Genes (99): ACTB, ACTG1, ARPC2, ASPM, ATP5F1E, ATP5MC2, ATP5MC3, ATP5MG, AURKB, BIRC5, C12orf75, CARHSP1, CCL2, CCNA2, CCNB2, CD38, CD74, CDC20, CDK1, CDKN3, CDT1, CENPF, CENPM, CENPN, CENPU, CENPW, CFL1, CHCHD2, CKS1B, CKS2, CLSPN, COTL1, COX5A, COX6C, COX8A, DHFR, DUT, ENO1, FABP5, GAPDH, GINS2, GNG5, H2AX, H2AZ1, H2AZ2, HINT1, HMGB2, HMGB3, HMGN2, IFI27, LDHA, LGALS1, MCM7, MIF, MKI67, MT-CO2, MT-ND4L, MT1E, MT2A, MTHFD2, MYL6, NME2, NPM1, NUSAP1, PCLAF, PCNA, PFN1, PKMYT1, POMP, PPIA, PSME2, RAN, ROMO1, RPLP0, RPLP1, RPS24, RPS26, RPSA, RRM2, SEM1, SERF2, SLC25A5, SNRPF, STMN1, SUB1, TIMD4, TK1, TMSB10, TOP2A, TPI1, TPX2, TXN, TYMS, UBE2C, UHRF1, UQCRH, VIM, WARS1, ZWINT
Column: uxad034_suppl_supplementary_tables.xlsx-MALAT_ACORR_common-MALAT1_anti-correlating_genes_in_CD4_and_CD8_T_cells
Caption: CXCR4 expressing CD8 + TEM (CD8A, GZMK, GZM, MKG7, and GZMH) cells (Fig. 4D, **Supplementary Table S1**)  Click here for additional data file

Genes (70): ACAP1, AHNAK, ANKRD12, APOC1, ARGLU1, ASH1L, ATM, B2M, BTG1, BTG2, C1orf56, CCL5, CCR6, CD2, CD3D, CD3E, CD3G, CD46, CIRBP, DDX17, DDX24, DDX5, DDX6, EIF4A2, EVL, GCC2, HLA-A, HLA-C, HLA-E, ITM2B, JAML, KLRB1, KMT2E, LUC7L3, MBP, MDM4, MPHOSPH8, N4BP2L2, NCOR2, NKTR, NR3C1, PBXIP1, PCSK7, PDCD4, PNISR, PNN, PNRC1, PRPF38B, PTPRC, RBL2, RESF1, RORA, RPL13A, RPL27A, RPS10, RPS27, RPS29, RSRP1, SARAF, SF1, SPOCK2, STK17B, STK4, TC2N, TMC8, TNRC6B, TTC14, TXNIP, ZBTB20, ZFP36L1
Column: uxad034_suppl_supplementary_tables.xlsx-MALAT_CORR_common-MALAT1_correlating_genes_in_CD4_and_CD8_T_cells
Caption: CXCR4 expressing CD8 + TEM (CD8A, GZMK, GZM, MKG7, and GZMH) cells (Fig. 4D, **Supplementary Table S1**)  Click here for additional data file

Genes (463): ABHD12, ABRACL, ACAT1, ACAT2, ACP1, ACTR3, ADI1, ADISSP, ADSL, AK2, AKR1A1, AKR1B1, AKR7A2, ANAPC15, ANP32E, ARF5, ARL6IP4, ARPC1B, ARPC5, ARPC5L, ASRGL1, ATP5F1A, ATP5F1D, ATP5IF1, ATP5MC1, ATP5ME, ATP6V0C, ATP6V1F, AURKAIP1, BAG1, BATF3, BLM, BLVRA, BOLA2-SMG1P6, BOP1, BRK1, BST2, C1QBP, CALR, CAPZB, CASP6, CBR1, CBR3, CBX5, CCDC124, CCDC50, CCDC85B, CCNE1, CCNE2, CCR1, CCT2, CCT3, CCT4, CCT5, CCT6A, CCT7, CCT8, CD99, CDCA4, CDCA7, CDK2, CDK2AP2, CDK6, CEBPB, CENPK, CENPP, CENPX, CHAF1B, CHCHD1, CHMP5, CIAO2A, CIAO2B, CIP2A, CISD1, CISD2, CIT, CLIC3, CMC2, CMPK2, CNN2, CNP, COMMD4, COPS3, COPS9, CORO1C, COX16, COXFA4, CREG1, CTSB, CTSL, CXCL10, CXCL13, CYC1, CYCS, DBNL, DCPS, DCTPP1, DCUN1D5, DDOST, DDX39A, DNAJA1, DNMT1, DONSON, DPM2, DPP3, DSN1, EAF2, EBNA1BP2, EBPL, EIF3I, EIF4A3, ELAVL1, ENY2, EPSTI1, ETFA, ETFB, ETHE1, ETV7, EWSR1, EXO1, EXOSC3, EXOSC8, FAM177A1, FANCG, FBL, FBXO5, FCGR1A, FCGR2A, FDPS, FH, FIBP, FKBP3, GBP1, GBP4, GDI2, GET4, GFER, GID8, GINS1, GLA, GLRX, GMFG, GMPS, GNA15, GNB2, GNG10, GOT2, GPI, GSTO1, GTF2A2, GUK1, GYPC, H3C7, H4C3, HADH, HAT1, HAUS4, HCFC1R1, HDDC2, HDIP1, HDLBP, HLA-DMA, HMGN1, HNRNPA2B1, HNRNPA3, HNRNPAB, HNRNPD, HNRNPF, HSBP1, HSD17B10, HSP90AB1, HSPA8, HSPE1, IDH2, IFI30, IFI35, IFIT3, IFITM1, IFITM3, IFNGR2, IFT25, IGFBP4, IL12RB2, IL1RN, ILF2, IRF4, IRF7, ISG15, ITGB1BP1, JTB, KHDRBS1, KIF22, KXD1, LACTB, LAGE3, LAIR1, LAP3, LGALS3BP, LGALS9, LIG1, LIMS1, LMNB2, LRRC59, LSM6, LY6E, LYRM4, MAD2L2, MAGOH, MAGOHB, MAP3K8, MASTL, MCM3, MCMBP, MCUB, MCUR1, MDH1, MDH2, MMADHC, MNDA, MPDU1, MPHOSPH6, MPP1, MRPL10, MRPL11, MRPL13, MRPL14, MRPL15, MRPL16, MRPL17, MRPL18, MRPL20, MRPL22, MRPL27, MRPL28, MRPL3, MRPL4, MRPL47, MRPL51, MRPL54, MRPL57, MRPL58, MRPL9, MRPS16, MRPS18A, MRPS21, MRPS23, MRPS24, MRPS33, MRPS34, MRPS7, MSH6, MT-ATP6, MT-ND3, MT-ND5, MT-ND6, MTCH2, MTHFD1L, MX1, MYB, MYDGF, MZT1, NABP2, NCAPH2, NDFIP2, NDUFA2, NDUFAF3, NDUFB10, NDUFB4, NDUFC1, NDUFS3, NDUFS6, NENF, NETO2, NFKBIA, NHERF1, NHP2, NICOL1, NMI, NUDCD2, NUTF2, OAS1, OAS3, OCIAD2, OLA1, OSM, OSTC, OTUB1, OVCA2, OXCT1, P4HB, PA2G4, PAFAH1B3, PAQR4, PARP1, PARVB, PCBD1, PCBP1, PDAP1, PDCD2, PDIA6, PDXK, PHB1, PHB2, PHF5A, PLGRKT, PLSCR1, POLD1, POLD2, POLDIP2, POLE2, POLE4, POLR2E, POLR2H, POLR2L, POLR3K, PPIB, PPIH, PPM1G, PPP1CC, PPP4C, PRDX1, PRKDC, PRRG4, PSMA3, PSMA5, PSMB1, PSMB5, PSMC5, PSMD1, PSMD11, PSMD14, PSMG1, PSPH, PTMS, PTPMT1, PTRHD1, RAB1B, RAC2, RAD23A, RAD23B, RAD54L, RALY, RBBP7, RBIS, RBM17, RBM3, RBM8A, RCC1, RELB, RFC3, RGS1, RNASEH2B, RNASEH2C, RNPS1, RPL26L1, RPL37, RPL39L, RPL41, RSAD2, RUVBL2, SAC3D1, SAP18, SEC13, SERBP1, SET, SF3B4, SFPQ, SHMT1, SIVA1, SLC1A5, SLC25A11, SLC25A39, SLX9, SMARCB1, SMC1A, SMS, SNF8, SNRPD3, SNX10, SNX3, SNX9, SOD1, SPATS2L, SPCS3, SPI1, SPTSSA, SRA1, SRP72, SRP9, SSBP1, SSNA1, SSR3, STIP1, STX11, SUCLG1, SUMO1, TAP1, TBCA, TCP1, TEDC2, TESC, TEX30, TFDP1, THOC3, THOC6, THOC7, TIMM23, TIMM50, TIMM8B, TIPIN, TMEM14B, TMEM160, TMEM167A, TMPO, TMSB4X, TNFSF10, TOMM22, TOPBP1, TOX2, TPGS2, TPM3, TPRKB, TRAP1, TRAPPC1, TRMT112, TSEN15, TSPAN4, TUBB4B, TUBB6, TUBG1, TUFM, TXN2, UBE2A, UBE2D2, UBE2L3, UBE2N, UBL5, UCK2, UPP1, UQCRFS1, USP1, USP18, VBP1, VDAC2, VDAC3, VMA21, VPS25, VPS29, VRK1, WDHD1, WDR1, WDR18, WDR76, WDR83OS, XRCC5, XRCC6, YBX3, YIF1B, YWHAE, YWHAH, YWHAQ, ZDHHC12, ZYX
Column: uxad034_suppl_supplementary_tables.xlsx-MALAT_ACORR_unique_to_CD4-MALAT1_anti-correlating_genes_unique_to_CD4_T_cells
Caption: CXCR4 expressing CD8 + TEM (CD8A, GZMK, GZM, MKG7, and GZMH) cells (Fig. 4D, **Supplementary Table S1**)  Click here for additional data file

Genes (43): AGR2, BPIFB1, CAPS, CCNI, CD37, CD44, CD52, CIMIP1, EEF1D, EPM2AIP1, FXYD3, IL2RG, KANSL1, LTB, MSMB, NOP53, OGA, OGT, PFDN5, PIK3IP1, RPL10, RPL21, RPL23, RPL3, RPL34, RPL7, RPL9, RPLP2, RPS11, RPS14, RPS20, SCGB1A1, SCGB3A1, SLPI, STMN3, SYNE2, TFF3, TMEM190, TPPP3, TSC22D3, TSPAN1, VAMP2, WFDC2
Column: uxad034_suppl_supplementary_tables.xlsx-MALAT_CORR_unique_to_CD4-MALAT1_correlating_genes_unique_to_CD4_T_cells
Caption: CXCR4 expressing CD8 + TEM (CD8A, GZMK, GZM, MKG7, and GZMH) cells (Fig. 4D, **Supplementary Table S1**)  Click here for additional data file

Genes (90): APOBEC3B, APOBEC3H, ARHGAP11A, ATF3, BCL2L11, BUB1B, CCL3L1, CCL4, CCL7, CD59, CDCA7L, CEBPD, CHCHD5, COX7C, COXFA4L3, CTLA4, CTNNAL1, CTSC, DEPDC1, DPP4, DYNLL1, EIF3K, FCGR3A, FGFBP2, GNLY, GZMA, GZMB, GZMH, GZMK, H1-2, H2AC11, H3-3A, H3-3B, HAPLN3, HAVCR2, HIGD2A, HLA-DQB1, HLA-DRA, HPGD, IER3, IL32, KGD4, KIF20A, KNSTRN, LIMD2, MPST, MRPL23, NAMPT, NEIL3, NET1, NKG7, NOP10, PDLIM7, PHLDA1, PLAAT4, PLK4, POLQ, PPP1R14B, PRDX5, PRDX6, RACK1, RCC2, RPL12, RPL15, RPL18, RPL28, RPL29, RPL35, RPL39, RPL4, RPL8, RPS13, RPS15, RPS15A, RPS19, RPS23, RPS28, RPS4Y1, RPS5, RPS7, RPS8, RPS9, S100A10, SELL, SH3BGRL3, SLC25A6, SLC29A1, SRGN, TUBB3, UQCRB
Column: uxad034_suppl_supplementary_tables.xlsx-MALAT_ACORR_unique_to_CD8-MALAT1_anti-correlating_genes_unique_to_CD8_T_cells
Caption: CXCR4 expressing CD8 + TEM (CD8A, GZMK, GZM, MKG7, and GZMH) cells (Fig. 4D, **Supplementary Table S1**)  Click here for additional data file

Genes (97): AAK1, AKAP9, ALOX5AP, ANKRD44, APBB1IP, APOE, ARAP2, BTN3A2, C1QA, C1QB, CD244, CD69, CD84, CDC42EP3, CELF2, CLEC2D, CWF19L2, CXCR6, DHRS7, EMB, EML4, FABP4, FCMR, FNBP1, FUS, GIMAP1, GIMAP5, GIMAP7, GPBP1, GPR155, GPR174, GPR25, GPR65, GZMM, HLA-F, IDS, IER2, IFIT5, IKZF1, IKZF3, IL10RA, IL16, IL7R, ITGA1, JAK1, KLRC2, KMT2A, KMT2C, LBH, LNPEP, LY9, M6PR, MBNL1, MGAT4A, NELL2, ODF2L, PARP8, PHF1, PHF3, PIK3R1, PLEKHF1, PPM1K, PRKACB, PRRC2C, SAMD9, SCML4, SELENOM, SERINC1, SIGIRR, SLC2A3, SLFN12L, SON, SPN, SRSF5, STOM, SUN2, SYNRG, SYTL2, TAPBP, TBC1D10C, TCF25, THEMIS, TMIGD2, TMX4, TNFSF14, TRA2A, TRIM56, USP15, UTRN, VPS13C, XCL1, XCL2, ZFP36, ZFP36L2, ZNF292, ZNF91, ZRANB2
Column: uxad034_suppl_supplementary_tables.xlsx-MALAT_CORR_unique_to_CD8-MALAT1_correlating_genes_unique_to_CD8_T_cells
Caption: CXCR4 expressing CD8 + TEM (CD8A, GZMK, GZM, MKG7, and GZMH) cells (Fig. 4D, **Supplementary Table S1**)  Click here for additional data file

Genes (97): APOC1, APOE, AQP3, ARID5B, ASPM, BAG3, BTF3, C1QA, C1QB, C1QC, CCL20, CCL4, CCL5, CCNA2, CCNB1, CCR6, CD14, CD163, CD28, CD68, CD8A, CD8B, CD99, CKS2, CORO1B, CREM, CST3, CST7, CTLA4, CTSB, CTSL, CXCR4, DNAJA4, DNAJB1, DNPH1, EEF1B2, EIF3E, FCER1G, FOXP1, FTH1, FTL, GADD45B, GBP1, GINS2, GPNMB, GRN, GZMA, GZMB, GZMH, GZMK, HCST, HINT1, HSP90AA1, HSPA1A, HSPA1B, HSPA6, HSPD1, HSPH1, ICOS, IER5, IFNG, IL2RA, IL32, ISG20, JUN, KLRB1, KLRD1, KPNA2, LDHB, LTB, LYZ, MAF, MCM5, MT-ND6, NACA, NASP, NKG7, NR4A1, PPIB, PPP1R15A, PSAP, PSME1, PSME2, RGS2, S100A8, S100A9, SLC5A3, SPOCK2, TNFRSF18, TNFRSF25, TNFRSF4, TNFSF14, TSC22D3, TUBA1B, UBE2C, ZFAND2A, ZFP36L2
Column: uxad034_suppl_supplementary_tables.xlsx-Figure4_AUC_hi_cells_only-Genes_differentially_expressed_in_clusters_identified_in_cells_from_Bharat_et_al_with_AUC_0_39
Caption: CXCR4 expressing CD8 + TEM (CD8A, GZMK, GZM, MKG7, and GZMH) cells (Fig. 4D, **Supplementary Table S1**)  Click here for additional data file

Paper: PMC10243916
